Source: Rummagene, which extracts columns of genes from supplementary tables. Genes are given as human symbols even where the study used another organism, and not in the table's order.

Genes (26): UPB1 SOD1 NR1I2 AKR1A1 MSH2 RRM1 CYP1B1 AKR1C3 RRM2 CSAG2 DPYD FASLG TUBA1B ATP7B UGT1A10 MTHFR ERCC2 XDH UCK2 ACO1 DTYMK UGT1A5 TK1 ABCC5 PARP1 GSTM1
Column: 1756-0500-7-360-S1.docx-3-Gene_Symbol
Caption: testing. A Manhattan plot for the association results for Oxaliplatin is shown in Figure **1**  Additional file 1Supplementary tables and figures  Click here for file

Genes (26): PMS2 UGT1A6 NT5C GSTT1 GPX1 TUBB POLM HMGB1 SMARCA1 UPP1 UGT1A8 SLCO1B1 FPGS ABCC2 TDP1 POLB TOP1 UGT1A1 REV3L GGH XRCC1 DPYS ABCB1 CYP3A4 POLH CYP3A5
Column: 1756-0500-7-360-S1.docx-3-Gene_Symbol_1
Caption: testing. A Manhattan plot for the association results for Oxaliplatin is shown in Figure **1**  Additional file 1Supplementary tables and figures  Click here for file

Genes (26): FDXR UGT1A3 NQO1 NME2 GSTP1 CES1 BCHE TUBA3C CFLAR PNKP MPO CES2 MT2A TP53 NME1 TOP2A MT1A SLC31A1 ABCC3 MAP4 ATP7A RALBP1 UGT1A7 CDC45 CYP2C8 MAPT
Column: 1756-0500-7-360-S1.docx-3-Gene_Symbol_2
Caption: testing. A Manhattan plot for the association results for Oxaliplatin is shown in Figure **1**  Additional file 1Supplementary tables and figures  Click here for file

Genes (25): SLCO6A1 UMPS UNG UGT1A9 TYMS ABCC6 ABCC1 PSMC1 ERCC1 CBR1 NFKB1 UGT1A4 SMPD1 UGT2B15 ERCC3 TYMP ERCC6 DHFR ABCC4 UGT2B7 MLH1 ABCG2 DUT XPA ERCC4
Column: 1756-0500-7-360-S1.docx-3-Gene_Symbol_3
Caption: testing. A Manhattan plot for the association results for Oxaliplatin is shown in Figure **1**  Additional file 1Supplementary tables and figures  Click here for file

Paper: PMC4068968
